Paper: PMC12691900
Gene lists read by software from the paper's tables and supplementary files (Rummagene). Names were converted to human gene symbols, whatever the organism studied; row order is not kept.

Column: ijms-26-11630.nxml-Table_2-Gene
Genes (9): BAIAP2L1, GCKR, JMJD1C, NR2F2, PPP1R21, PRMT6, SHBG, SLCO1B1, ZBTB10
